Gene lists read by software from the paper's tables and supplementary files (Rummagene). Names were converted to human gene symbols, whatever the organism studied; row order is not kept.

Genes (11): ALDH1A1 ALDH2 ALDH3A1 ALDH5A1 ALDH7A1 CCND1 ELK1 KRAS MYC RAF1 STAT1
Column: 12943_2022_1579_MOESM1_ESM.docx-1-Gene
Caption: polyvinylidene fluoride (PVDF) membranes. The membranes were blocked with 5% nonfat dried milk for **1**  Additional file 1

Paper: PMC9044593
